Paper: PMC6958707
Gene lists read by software from the paper's tables and supplementary files (Rummagene). Names were converted to human gene symbols, whatever the organism studied; row order is not kept.

Column: 12882_2019_1680_MOESM1_ESM.docx-0-Participant
Caption: was compared against their ideal weight as an estimate of fluid balance (Additional file **1**)  Additional file 1: Table S1. Study participants fluid balance as estimated by change from ideal weight. CKD participants (C) and dialysis participants (D) were weighted on the day of study. This weight was compared to their ideal weight, obtained from their recent nephrology clinic notes. The difference between study weight and ideal weight is intended to provide an estimate to the fluid balance of the study participant on the day of study
Genes (7): C5, C4A, DIO2, C2, DIO3, C3, MAB21L3
